Paper: PMC13530983
Source: Rummagene, which extracts columns of genes from supplementary tables. Genes are given as human symbols even where the study used another organism, and not in the table's order.

Column: epi-26-0020_supplemental_table_s1_suppst1.docx-0-Gene
Genes (17): AIP APC AXIN2 BMPR1A CDH1 CHEK2 EPCAM FLCN GREM1 MLH1 MSH2 MSH6 PMS2 PTEN SMAD4 STK11 TP53
